Paper: PMC13631298
Gene lists read by software from the paper's tables and supplementary files (Rummagene). Names were converted to human gene symbols, whatever the organism studied; row order is not kept.

Column: 41419_2026_9085_MOESM4_ESM.csv--Symbol
Genes (20): TAF1C, ADCY3, TRAPPC9, CCDC91, ACTB, ZNF517, LHX2, CASKIN1, PRKCA, LIN7B, PDZD8, STX1A, PLXNA3, GALNT8, CMIP, MBOAT7, ANP32A, SAE1, PLAUR, MBD3
